Paper: PMC3549006
Source: Rummagene, which extracts columns of genes from supplementary tables. Genes are given as human symbols even where the study used another organism, and not in the table's order.

Column: v1.xml-Table_1-Gene
Genes (8): ARHGAP44, C12orf42, DIS3, KCNIP1, KIAA1328, RFX2, TMEM44, XYLT1
